Paper: PMC12672510
Source: Rummagene, which extracts columns of genes from supplementary tables. Genes are given as human symbols even where the study used another organism, and not in the table's order.

Column: DataSheet1.pdf-0-Gene_Symbol
Genes (43): ENC1 MXD4 SLC16A3 TJP2 KHDRBS3 H3C11 IFIT2 ENO1 OASL TNFAIP3 ANKRD1 TLR3 RAVER2 MTF1 LAT IFIT1 IFITM2 ITGAV PSIP1 AEN USP11 SIGLEC1 MFAP5 IFI44L AKR1B1 CCL4 CCL5 RSAD2 NFE2L3 HIP1 CCL8 OAS1 ISG15 HYOU1 TNFSF10 LDLR CD163 SERPING1 UACA UTRN FLI1 MX2 GBP1

Column: DataSheet1.pdf-1-KAT2A
Genes (40): IRF1 ATF3 CDKN1A GEM OPTN RNF24 GCH1 MSH2 TAP1 CD274 TAP2 LAMP3 APOL3 PDK1 ITGA4 ASRGL1 ABTB2 JUP HK2 ABLIM3 COXFA4L3 IDO1 RGS1 ADM PMAIP1 BIRC3 CD80 TNFRSF10A SERPINE1 CCL2 NFIL3 DDIT4 IL1RN NUP210 IFNGR1 SERPINB9 ARG2 IFI16 TNFAIP6 DUSP5

Column: DataSheet1.pdf-2-MT1F
Genes (40): CRIM1 MAP3K5 SECTM1 SEC61G ARRDC4 TLR7 PSMA3 ETS2 RAP1B HCAR3 PELI1 GCLM NFKB1 TAGLN2 IL1A SLC2A3 UBA7 TRIM14 HESX1 NR4A2 DNAJC6 PADI2 SSTR2 RRAS2 GCA FCGR1A HPSE CLGN STAP1 AFF2 JAG1 TENT5A PLOD2 NENF RUSC2 ZSWIM4 ITGB8 MET CLDN12 MS4A4A

Column: DataSheet1.pdf-3-RYBP
Genes (28): NBPF1 PSME2 ZC3H6 NUDT3 PCSK6 KCNJ5 SPATA18 MRC1 SLC6A16 NREP ATP6V0A1 TMEM131L SASH3 MAML3 SNRPN LYPLAL1 MT2A SLC46A1 CCNG2 EVI2A NRIP3 IQCK STAB1 PER3 XYLT1 CD209 TMEM117 ACACB
